Gene lists read by software from the paper's tables and supplementary files (Rummagene). Names were converted to human gene symbols, whatever the organism studied; row order is not kept.

Genes (52): FGR, XCL1, AKAP13, FKBP5, ADCY2, DUSP1, FBP1, CAMK1, ALOX15, CSTA, ARHGAP31, DCAF15, S100A9, NFKBIA, CD79B, CD14, DDIT4, BASP1, MXD1, CXCR4, PER1, CEBPB, ALOX5AP, LAS1L, RGS2, CPT1A, ST14, RHOB, CEBPD, MEGF9, SUCNR1, CD24, CLK1, TPST2, TXNIP, PDPN, ORAI1, S100A12, CHIT1, PIK3IP1, RAB31, MAPK6, IL7R, HOPX, TRMT2A, S100A8, HHEX, CHI3L1, CCL8, S100A1, MZB1, SLCO2B1
Column: 12864_2015_Article_2118.nxml--Gene_name; 12864_2015_2118_MOESM1_ESM.xls-Sheet1-Gene_name
Caption: genes (The complete list with features is provided in Additional file 1). Among them, 2**3**  List of 65 unique genes differentially expressed in response to ACTH in pigs (n=30)ADCY2CEBPBCEBPDCPT1ACXCR4DDIT4DUSP1FKBP5G30866G39878IL7RMXD1NFKBIAPER1PIK3IP1RGS2RHOBTXNIPALOX5APANG1BASP1C2H19orf59CD14CD24CHI3L1CHIT1CLC4DCRLD2G42218MEGF9PDPNRAB31S100A12S100A8S100A9CCL8ALOX15CAMK1CSTAFBP1G36094SLCO2B1SUCNR1CD79BHHEXMZB1ST14LOC396700AKAP13ARHGAP31CLK1DCAF15FGRG48605HOPXIGLV_7LAS1LLOC100626276LOC396781MAPK6ORAI1S100A1TPST2TRMT2AXCL1

Paper: PMC4650497
